Gene lists read by software from the paper's tables and supplementary files (Rummagene). Names were converted to human gene symbols, whatever the organism studied; row order is not kept.

Genes (1594): A1BG, A2M, AAK1, ABCC1, ABCF1, ABHD14B, ABHD16A, ABI1, ABTB2, ACAA2, ACAD9, ACADM, ACADVL, ACAP2, ACE, ACLY, ACO2, ACOT1, ACOT9, ACP1, ACSL1, ACSL3, ACSL4, ACSS2, ACTB, ACTBL2, ACTN1, ACTN4, ACTR1A, ACTR2, ACTR3, ACVRL1, ADA, ADA2, ADAM9, ADAMDEC1, ADAR, ADCY7, ADD1, ADD3, ADGRE1, ADGRE2, ADGRE5, ADGRG2, ADH5, ADK, ADPGK, ADPRS, ADSS2, AHCY, AHCYL2, AHSA1, AIF1, AIFM2, AIMP1, AIMP2, AK2, AKR1A1, AKR1B1, ALAD, ALDH16A1, ALDH1A2, ALDH2, ALDH9A1, ALDOA, ALG5, ALOX5, ALOX5AP, AMBP, AMPD2, AMPD3, ANKFY1, ANKRD44, ANPEP, ANXA1, ANXA2, ANXA3, ANXA4, ANXA5, ANXA6, ANXA7, AP1B1, AP1G1, AP1G2, AP1M1, AP2A2, AP2B1, AP3B1, AP3D1, AP3M1, AP3S1, APEH, APEX1, APH1A, APH1B, APMAP, APOA1, APOA2, APOB, APOBEC3A, APOBR, APOL2, APOL3, APPL1, APRT, ARAF, ARAP1, ARCN1, ARF4, ARF5, ARF6, ARFIP1, ARGLU1, ARHGAP1, ARHGAP17, ARHGAP25, ARHGAP30, ARHGAP4, ARHGAP45, ARHGAP9, ARHGDIA, ARHGEF1, ARHGEF10L, ARHGEF2, ARHGEF6, ARHGEF7, ARIH1, ARL3, ARL6IP5, ARMC8, ARMH3, ARPC1B, ARPC2, ARPC3, ARPC4, ARPC5, ARRB2, ARRDC1, ASAH1, ASAP1, ASNS, ASPH, ATG3, ATG7, ATIC, ATM, ATP13A1, ATP1B1, ATP1B3, ATP2A2, ATP2B1, ATP5F1A, ATP5F1B, ATP5F1C, ATP5MG, ATP5MK, ATP5PB, ATP5PD, ATP5PO, ATP6AP2, ATP6V1A, ATP6V1B2, ATP6V1D, ATP6V1H, AVL9, AZGP1, B3GAT3, B4GALT1, BABAM2, BAG3, BANF1, BAX, BCAM, BCAT1, BID, BIN2, BLMH, BLOC1S3, BLVRA, BOLA2, BRCC3, BTK, BTN3A1, BTN3A3, BUB3, BZW1, C1QA, C1QB, C1QC, C1R, C1S, C2, C2CD5, C3, C3AR1, C5, C7, CA12, CAB39, CACYBP, CAD, CALHM6, CAMK1, CAMK2D, CAMP, CAND1, CANX, CAP1, CAPN1, CAPN2, CAPN7, CAPNS1, CAPRIN1, CAPZA2, CAPZB, CARM1, CASK, CASP1, CASP14, CASP3, CASP7, CAT, CBL, CBR1, CBX3, CCDC22, CCDC50, CCDC88A, CCDC93, CCL18, CCM2, CCNYL1, CCT2, CCT3, CCT4, CCT6A, CCT7, CCT8, CD101, CD14, CD163, CD1B, CD200R1, CD274, CD300E, CD300LF, CD38, CD3E, CD4, CD40, CD47, CD48, CD55, CD58, CD69, CD70, CD74, CD86, CD99L2, CDC42, CDC42BPB, CDK17, CDK5RAP3, CDSN, CEACAM8, CELF1, CELF2, CES1, CFB, CFD, CFH, CFL1, CHCHD3, CHI3L1, CHID1, CHIT1, CHMP1B, CHMP4A, CHORDC1, CISD2, CKAP4, CLASP2, CLEC12A, CLEC5A, CLIC4, CLINT1, CLPB, CLTA, CLTC, CLU, CMAS, CMPK1, CMPK2, CNDP2, CNN2, CNNM3, CNNM4, CNP, CNPY2, CNPY3, COASY, COL1A2, COL6A1, COLGALT1, COMMD2, COMMD3, COPA, COPB1, COPB2, COPE, COPG1, COPS2, COPS4, COPS5, COPS6, COPS7B, COPS8, COPZ1, CORO1A, CORO1B, CORO1C, CORO7, COTL1, COX4I1, COXFA4L3, CP, CPM, CPNE1, CPNE2, CPNE3, CPNE6, CPNE8, CPPED1, CPSF6, CPSF7, CPT1A, CPT2, CPVL, CRISPLD2, CRKL, CRYBG1, CRYL1, CRYZ, CRYZL1, CS, CSDE1, CSE1L, CSNK1G1, CSRP1, CSTB, CTBP1, CTDP1, CTDSP1, CTSB, CTSC, CTSS, CUL1, CUL2, CUL5, CXCL10, CXCL16, CXCL5, CXCR4, CYB5A, CYB5B, CYB5R3, CYBA, CYBB, CYBC1, CYC1, CYCS, CYFIP2, CYP27A1, CYP2S1, CYRIA, CYRIB, DAD1, DAGLB, DAPP1, DARS1, DAZAP1, DBNL, DCD, DCK, DCPH1, DCTN1, DCTN2, DCTN3, DCTN6, DCUN1D3, DDB1, DDOST, DDX1, DDX19A, DDX21, DDX5, DDX60, DECR1, DENND4B, DENND4C, DERA, DERPC, DGKZ, DHCR24, DHX58, DHX9, DIAPH1, DIAPH2, DLAT, DLD, DMXL2, DNAJA1, DNAJB1, DNAJC13, DNAJC3, DNAJC5, DNAJC7, DNASE1L1, DNM1L, DNPH1, DOCK2, DOCK4, DOCK5, DOCK7, DOCK8, DOK2, DPM3, DPP3, DPP9, DPYSL2, DSG1, DSTN, DTX2, DTYMK, DUSP23, DUSP3, DYNC1H1, DYNC1LI1, EBI3, ECH1, ECHDC1, ECM1, EEA1, EEF1B2, EEF1D, EEF1E1, EEF1G, EEF2, EEFSEC, EFHD2, EFR3A, EFTUD2, EHD1, EIF2AK2, EIF2B2, EIF2B3, EIF2B4, EIF2B5, EIF2S2, EIF2S3, EIF3A, EIF3B, EIF3E, EIF3H, EIF3I, EIF3J, EIF3K, EIF4A1, EIF4A3, EIF4E, EIF4G2, EIF5, EIF5B, EIF6, EIPR1, ELAVL1, ELMO1, ELMO2, ELOC, ELP1, EMC1, EMC2, EML4, ENDOD1, ENO1, EPB41L3, EPHB2, EPHX1, EPRS1, ERAP1, ERGIC3, ERLEC1, ERLIN1, ERLIN2, ERMP1, ERP29, ERP44, ESYT1, ESYT2, ETFA, ETFB, ETHE1, EVI2B, EVL, EXOC1, EXOC4, EXOC5, EXOC7, EXOC8, F13A1, FABP4, FAM120A, FAM20C, FAM91A1, FAS, FASN, FBL, FBP1, FBP2, FBXL20, FBXO6, FBXW11, FCGBP, FCGRT, FCHO2, FCN1, FDPS, FES, FGD2, FGD3, FGD4, FGL2, FH, FKBP2, FKBP3, FKBP5, FLII, FLNA, FLNB, FLOT1, FMNL1, FN1, FNBP1, FOLR1, FOLR2, FRMD8, FRYL, FSCN1, FTH1, FUBP1, FUBP3, FXN, FXR1, G3BP1, G3BP2, G6PD, GAA, GALE, GALK1, GALNT2, GANAB, GAPDH, GAPVD1, GART, GBE1, GBP1, GBP2, GBP5, GCA, GCH1, GCLC, GCN1, GDI2, GET3, GFM1, GFPT1, GGH, GGT1, GHDC, GIMAP4, GIMAP5, GIMAP8, GIT1, GIT2, GK, GLA, GLB1, GLG1, GLRX, GLS, GLUD1, GM2A, GMDS, GMIP, GMPPA, GMPPB, GNA11, GNA15, GNAI2, GNAQ, GNAS, GNB4, GNG2, GNPDA1, GOLGA7, GORASP2, GPCPD1, GPD2, GPR84, GPS1, GPX1, GPX4, GRHPR, GRIPAP1, GRK2, GSDMA, GSDME, GSK3A, GSK3B, GSPT1, GSR, GSTK1, GSTM1, GSTM3, GSTO1, GSTP1, GTPBP1, GTPBP2, GYG1, GYS1, H2AC21, H6PD, HADHA, HADHB, HAPLN3, HBA1, HCFC1, HCK, HCST, HDAC2, HDAC6, HECTD3, HELZ2, HERC5, HINT3, HK1, HK2, HK3, HLA-B, HLA-C, HLA-DPA1, HLA-DPB1, HLA-DQB1, HLA-DRA, HLA-DRB1, HLA-DRB3, HLA-E, HM13, HMGB1, HMGCL, HNRNPA1, HNRNPA2B1, HNRNPA3, HNRNPD, HNRNPDL, HNRNPF, HNRNPH1, HNRNPH3, HNRNPK, HNRNPL, HNRNPM, HNRNPR, HNRNPU, HNRNPUL1, HNRNPUL2, HPR, HPRT1, HPX, HSD11B1, HSD17B10, HSD17B12, HSD17B4, HSP90AA1, HSP90AB1, HSP90B1, HSPA1L, HSPA4, HSPA9, HTATIP2, HTT, HUWE1, HYCC2, HYOU1, ICAM1, ICAM3, IDE, IDH1, IDH3A, IDO1, IFI16, IFI35, IFI44, IFIH1, IFIT1, IFIT2, IFIT3, IFIT5, IFITM1, IGF1R, IGFLR1, IKBKB, IL16, IL1RAP, IL3RA, IL4I1, ILF2, ILF3, ILK, IMMT, IMPA1, IMPDH1, IMPDH2, INHBA, INPP5D, IPO5, IPO7, IPO9, IQGAP1, IQGAP2, IQSEC2, IRF9, ISCU, ISG15, ISG20, ISOC1, ITGA2, ITGA3, ITGAL, ITGAV, ITGB8, ITIH2, ITM2B, ITPR1, ITPRIP, IVNS1ABP, JAK2, JUP, KARS1, KCNAB2, KCTD12, KHDRBS1, KHSRP, KIAA2013, KIF13B, KIF1B, KIF2A, KLC1, KNG1, KPNA6, KPNB1, KYNU, LACTB, LAMP2, LAMTOR3, LAP3, LAPTM5, LARS1, LASP1, LBR, LCMT1, LCP1, LCP2, LDHA, LDHB, LEMD2, LFNG, LGALS1, LGALS3BP, LGALS8, LHPP, LILRA6, LILRB1, LILRB2, LILRB4, LMAN1, LMAN2, LMNB1, LNPK, LONP1, LPCAT2, LPCAT3, LPL, LPXN, LRCH1, LRCH3, LRCH4, LRPAP1, LRRC47, LRRC57, LSS, LST1, LTA4H, LUC7L3, LYN, LYPLA2, LYPLAL1, LYRM4, M6PR, MAGED2, MAGT1, MAN1A1, MAN2B1, MANF, MAP1S, MAP2K2, MAP2K3, MAP4K4, MAPK1, MAPK14, MAPKAPK3, MARCKS, MARK2, MARS1, MASP1, MAT2A, MAT2B, MATR3, MBNL1, MDH1, MDH2, MDK, ME2, MEMO1, MERTK, MESD, MFSD1, MFSD12, MGAT2, MGST1, MICAL1, MICALL1, MLEC, MME, MMP12, MMP14, MNDA, MOB2, MOGS, MPZL1, MRC1, MRE11, MS4A1, MSLN, MT-CO2, MTA2, MTCH2, MTHFD1, MTOR, MVD, MVP, MX1, MX2, MYADM, MYDGF, MYH10, MYH9, MYL6, MYO18A, MYO1F, MYO1G, MYO9B, NAA15, NADK, NADSYN1, NAE1, NAGK, NAMPT, NANS, NAP1L1, NAP1L4, NAPA, NAPRT, NBEAL2, NCBP1, NCEH1, NCF4, NCKAP1L, NCLN, NDRG3, NDUFB10, NDUFS1, NDUFS6, NDUFV1, NECAP2, NECTIN2, NEK7, NEU3, NFAM1, NFKB1, NFKB2, NFKBIE, NFS1, NIBAN1, NIBAN2, NINJ1, NIPSNAP2, NIT1, NIT2, NME1, NME2, NMI, NMT1, NNT, NOMO1, NOP56, NOP58, NPC2, NPEPPS, NPLOC4, NRAS, NRBP1, NRDC, NT5C3A, NT5E, NTN1, NUB1, NUCB2, NUDC, NUDCD1, NUDT21, NUDT5, NUMB, NUP54, NUTF2, OAS1, OAS2, OAS3, OASL, OGDH, OGT, OPA1, OPTN, OSBP, OSTF1, OTUB1, OXSR1, P2RX4, P2RX7, PABPC1, PABPC4, PADI2, PAFAH1B1, PAICS, PAK2, PALM2AKAP2, PANX1, PAPSS1, PAPSS2, PARP10, PARP12, PARP14, PARP9, PARVG, PBDC1, PC, PCBP1, PCK2, PCNA, PCOLCE2, PCYOX1, PCYT2, PDCD10, PDCD1LG2, PDCD6, PDE12, PDHA1, PDHB, PDIA3, PDIA4, PDIA6, PDLIM5, PDXK, PELP1, PFDN1, PFKFB3, PFKL, PFKP, PFN1, PGD, PGK1, PGLS, PGM1, PGM3, PGP, PGRMC1, PGRMC2, PHB1, PHB2, PI4KA, PIK3CG, PIK3R1, PILRA, PIP4K2C, PIP5K1A, PIP5K1C, PKM, PKN1, PKP1, PLAA, PLAUR, PLD2, PLEK, PLEKHA2, PLEKHB2, PLEKHF2, PLEKHO2, PLIN3, PLOD3, PLPBP, PLPP3, PLSCR1, PLXNC1, PML, PNN, PNP, PNPT1, PON1, POR, PPA1, PPA2, PPIB, PPIG, PPM1F, PPP1CA, PPP1CB, PPP1R18, PPP1R7, PPP1R9B, PPP2CA, PPP2R5D, PPP3CA, PPP4R1, PPP5C, PPP6C, PRAM1, PRDX1, PRDX2, PRDX3, PRDX4, PRDX5, PRDX6, PREB, PREX1, PRH1, PRKACA, PRKAG1, PRKAR1A, PRKAR2A, PRKCB, PRKCD, PRMT1, PRMT5, PROS1, PRPF19, PRPF40A, PRPF8, PRPS1, PSD4, PSMA1, PSMA2, PSMA7, PSMB1, PSMB3, PSMB8, PSMB9, PSMC1, PSMC2, PSMC4, PSMC5, PSMC6, PSMD1, PSMD10, PSMD11, PSMD12, PSMD13, PSMD14, PSMD2, PSMD3, PSMD4, PSMD5, PSMD6, PSMD7, PSMD8, PSMD9, PSME1, PSME2, PSME3, PSTPIP2, PTAFR, PTBP1, PTBP3, PTGES3, PTGS1, PTPN1, PTPN12, PTPN23, PTPN9, PTPRE, PTPRJ, PURA, PVR, PXN, PYCARD, PYGB, QARS1, QNG1, QSOX1, RAB10, RAB12, RAB13, RAB14, RAB18, RAB20, RAB21, RAB27A, RAB29, RAB31, RAB34, RAB35, RAB3GAP1, RAB3GAP2, RAB43, RAB4B, RAB5A, RAB8A, RAB8B, RAB9A, RABEP1, RABGGTA, RAC1, RAC2, RACK1, RALA, RALB, RAN, RANBP1, RANBP10, RANBP2, RANBP9, RANGAP1, RAP2A, RAP2B, RASA2, RASA3, RASAL3, RBCK1, RBM14, RBM47, RCSD1, RDH11, RECK, RECQL, REEP5, REL, RELA, RELB, RENBP, RER1, RFTN1, RHOA, RHOG, RIC8A, RIGI, RILPL2, RIN3, RIPK1, RIT1, RNASE1, RNASET2, RNF13, RNF130, RNF213, RNF31, RNH1, RNPEP, RNPS1, ROCK1, RPA1, RPA2, RPL10, RPL10A, RPL11, RPL12, RPL13, RPL13A, RPL14, RPL17, RPL18, RPL18A, RPL21, RPL23, RPL23A, RPL24, RPL26, RPL27A, RPL28, RPL3, RPL30, RPL32, RPL35A, RPL4, RPL5, RPL6, RPL7, RPL7A, RPL9, RPLP0, RPLP2, RPN1, RPN2, RPS10, RPS11, RPS12, RPS14, RPS16, RPS18, RPS19, RPS2, RPS21, RPS23, RPS25, RPS27, RPS3A, RPS4X, RPS6, RPS6KA1, RPS9, RPSA, RRAGA, RRBP1, RSAD2, RTN3, RTN4, RUVBL1, S100A4, S100A7, S100A8, SAA4, SAMD9, SAMD9L, SAMHD1, SAMSN1, SAR1A, SARS1, SCARF1, SCIN, SCP2, SCPEP1, SCRIB, SDC2, SDF2L1, SDHA, SDSL, SEC11A, SEC13, SEC16A, SEC23A, SEC23IP, SEC24A, SEC24C, SEC24D, SEC61A1, SEC61B, SEC62, SEL1L, SEMA4A, SEMA6B, SEPTIN11, SEPTIN2, SEPTIN7, SERINC1, SERPINB6, SERPINB8, SERPINB9, SERPINC1, SERPIND1, SERPING1, SF3B1, SF3B3, SFPQ, SFXN3, SGPL1, SH3BP1, SHKBP1, SHMT2, SHPK, SIGLEC1, SIGLEC7, SIPA1, SIRPB1, SKAP2, SKIC2, SKIC3, SLAMF1, SLAMF7, SLC16A10, SLC1A3, SLC25A11, SLC25A24, SLC25A3, SLC25A5, SLC25A6, SLC26A11, SLC27A1, SLC27A3, SLC2A6, SLC30A7, SLC35B2, SLC39A10, SLC39A11, SLC43A2, SLC44A1, SLC49A3, SLC4A2, SLC5A3, SLC67A1, SLC7A11, SLC9A1, SLC9A7, SLCO2B1, SLPI, SMAP2, SMC3, SMCHD1, SMS, SMURF2, SNAPIN, SNF8, SNRNP40, SNRNP70, SNRPD2, SNRPD3, SNTB2, SNU13, SNX17, SNX2, SNX27, SNX9, SOAT1, SOD2, SON, SORT1, SPART, SPATA13, SPCS1, SPCS2, SPG21, SPP1, SPPL2A, SPRR1B, SPRY2, SPTBN1, SPTLC1, SQOR, SQSTM1, SRGAP2, SRI, SRM, SRP14, SRP68, SRP72, SRPRB, SRRM1, SRRM2, SRRT, SRSF2, SRSF5, SRSF6, SRSF7, SSR1, SSR4, SSRP1, ST13, STAM, STAT1, STAT2, STAT3, STAT4, STAT5A, STAT6, STIM1, STING1, STIP1, STK24, STK26, STK38, STK38L, STK4, STMN1, STRN, STT3A, STT3B, STX11, STXBP2, STXBP3, SUB1, SUCLA2, SUCLG1, SUCLG2, SULT1A1, SUN2, SURF4, SYK, SYPL1, TACSTD2, TALDO1, TAOK3, TAP1, TAP2, TAPBP, TARDBP, TARS1, TBC1D10A, TBC1D10B, TBC1D15, TBC1D2B, TBCD, TBK1, TBL2, TBXAS1, TCP1, TECR, TGM2, THBD, THBS1, THEM6, THEMIS2, THOC6, THRAP3, TIGAR, TKT, TLN1, TLR2, TM9SF3, TMC6, TMCO1, TMED1, TMED10, TMED4, TMED7, TMED9, TMEM106B, TMEM33, TMEM43, TMEM59, TMOD3, TMX1, TMX3, TMX4, TNFAIP2, TNFAIP6, TNFRSF14, TNIK, TNIP1, TNPO1, TNPO3, TNS3, TOLLIP, TOP1, TOR1AIP1, TOR1AIP2, TOR1B, TPD52L2, TPI1, TPM4, TPMT, TPP2, TRADD, TRAF1, TRAF7, TRAP1, TRAPPC1, TRAPPC11, TRAPPC3, TRAPPC4, TRAPPC9, TRB, TREM1, TRIM21, TRIM28, TRIM65, TTC7A, TTC7B, TTLL12, TTYH2, TTYH3, TUBA1C, TUBA4A, TUBB, TUBB4B, TUBB6, TUBG1, TUFM, TWF1, TXN, TXNDC17, TXNL1, TXNRD1, TYMP, UAP1L1, UBA3, UBA5, UBA6, UBA7, UBE2K, UBE2L3, UBE2M, UBE2Z, UBR4, UFL1, UGGT1, UGP2, UMPS, UNC45A, UPF1, UPP1, UQCRB, UQCRC1, UQCRC2, USP14, USP15, USP25, USP47, USP7, USP9X, UTRN, VAMP5, VARS1, VASP, VAV1, VBP1, VCL, VDAC1, VDAC2, VDAC3, VIM, VPS11, VPS13C, VPS16, VPS18, VPS26A, VPS26B, VPS26C, VPS29, VPS33A, VPS35, VPS35L, VPS41, VPS4A, VPS4B, VTN, WARS1, WASHC4, WASHC5, WDFY1, WDR1, WDR11, WDR18, WDR26, WDR37, WDR48, WDR7, WDR81, WFDC12, WWP2, XPNPEP1, XPO1, XPO7, XRCC5, XRCC6, XRN1, YARS1, YBX1, YKT6, YWHAE, YWHAG, YWHAQ, ZC3HAV1, ZMPSTE24, ZNF207, ZNRF2, ZRANB2, ZYX, ZZEF1
Column: 10020_2025_1416_MOESM1_ESM.xlsx-S8-Unnamed_2

Genes (353): A1BG, ABCD2, ABI3BP, ACAA1, ACAP2, ACE, ACTB, ADPRS, AEBP1, AHSA1, AHSG, AIMP2, AMBP, AMPD3, ANXA3, ANXA5, ANXA6, AP1B1, AP1G1, AP1M1, AP2A2, AP3B1, AP3D1, AP3S1, APEX1, APOA1, APOA2, APOA4, APOB, APOL1, APOM, ARCN1, ARL6IP5, ARMC8, ARPC2, ARPC4, ATG7, AZGP1, BCAM, BEX3, BID, BLMH, BLVRB, C1QA, C1QB, C1QC, C1R, C1RL, C1S, C2, C4BPA, C4BPB, CBR1, CBX3, CCAR1, CCL18, CD14, CD302, CD38, CD3E, CD55, CD5L, CDC42BPB, CDSN, CFB, CFHR2, CHERP, CHID1, CHIT1, CLDN1, CNDP2, CNN2, COPA, COPB1, COPE, COPG1, COPZ1, CPN2, CPSF6, CPVL, CRP, CRYL1, CSRP1, CTDP1, DCAF8, DCD, DCPS, DDX1, DDX46, DDX60, DERA, DHX9, DOCK2, DOCK5, DSC1, DSG1, ECM1, EEF1B2, EFEMP1, EIF3B, EIF3D, EIF3E, EIF3G, EIF3H, EIF3K, EIPR1, ELMO1, ELOC, ENPP2, EPCAM, EPHB2, ERVMER34-1, EWSR1, F13A1, FABP5, FBLN1, FBN1, FCGBP, FCHO2, FCN1, FCN2, FCN3, FGL2, FKBP5, FN1, FOLR1, FOLR2, FUBP1, FXN, GAA, GANAB, GBP1, GGCT, GGH, GNPTG, GPRC5A, GPX3, GRN, GSDMA, GSTP1, GSX1, HCFC1, HDAC2, HDGF, HELZ2, HINT3, HK1, HK3, HLA-DPA1, HLA-DPB1, HMGB1, HMGB2, HNMT, HNRNPD, HNRNPK, HNRNPL, HNRNPM, HNRNPU, HUWE1, IGK, IGLL1, ILF2, ILF3, ISCU, ISG15, ISOC1, ITGAM, ITIH1, ITIH2, ITIH3, ITIH4, JCHAIN, KHSRP, KLKB1, KNG1, KPLCE, KPRP, LAMC1, LCN1, LDHA, LDHB, LFNG, LGMN, LMAN2, LMNB1, LPA, LUM, LYRM4, LYVE1, MAP1S, MASP1, MASP2, MATR3, MBL2, MERTK, MFAP2, MFSD1, MGAT2, MMP12, MMP7, MNDA, MRC1, MRE11, MRS2, MSH2, MSLN, MTA2, MUC1, MUC16, MUC4, MUC5B, MX1, MXRA5, NADK, NAGK, NID1, NME2, NMI, NMT1, NOP56, NOP58, NPC2, NPM1, NRDC, NUDT21, NUDT5, OAS1, OGA, ORM1, P4HA1, PABPC1, PAK2, PALS1, PATJ, PDIA6, PELP1, PGM3, PGP, PIGR, PIP, PKP1, PLS3, PLTP, PODXL, POLR2L, PON1, POSTN, PPBP, PPIG, PPM1F, PPT1, PRDX5, PRG4, PRMT1, PROM2, PROS1, PRP4K, PSMD2, PSMD3, PSMD8, PSME1, PTBP1, PTBP3, PTGFRN, PTK7, PYGB, PZP, QSOX1, RALA, RBBP4, RBM25, RBMX, RCC2, RECK, REEP5, RER1, RNF13, RNF31, RNPS1, RPL14, RRBP1, RTN1, RTN3, RTN4, SAA4, SCIN, SEC13, SELENOP, SEPTIN7, SERPINA1, SERPINA3, SERPINF2, SF3B1, SF3B3, SLC25A6, SLC30A7, SLC46A1, SLPI, SMAP2, SMC1A, SMC3, SNRPD2, SNRPD3, SON, SRGN, SRRM1, SRRM2, SRSF1, SRSF2, SRSF5, SRSF6, SRSF7, SSRP1, STAB1, STAT1, STMN1, SULT1A1, SUSD2, SYK, SYPL1, TBXAS1, TGM1, TGM3, THRB, TIMP1, TMED7, TMED9, TNFAIP6, TOR1B, TPP2, TRA2B, TRIM28, TYRP1, U2SURP, UBE2K, UBE2M, UBE2O, UBR4, UPF1, USP9X, VAV1, VPS16, VPS18, VPS29, VPS4B, VSIG4, VTCN1, VWF, WDR18, WDR26, XPNPEP1, XRCC5, XRCC6
Column: 10020_2025_1416_MOESM1_ESM.xlsx-S9-Unnamed_1

Genes (623): A1BG, A2M, ABHD14B, ABI3BP, ACAA2, ACAP2, ACE, ACIN1, ACTB, ACTR3, ADAMDEC1, ADD3, ADGRG2, ADPRS, ADSS2, AEBP1, AGT, AHSA1, AHSG, AIMP2, AKR1A1, AKR1B1, ALDH16A1, ALOX12B, ALPL, AMBP, AMPD3, ANKFY1, ANXA3, ANXA5, ANXA6, AP1B1, AP1G1, AP1M1, AP2A2, AP3B1, AP3D1, AP3S1, APCS, APEX1, APOA1, APOA2, APOA4, APOB, APOL1, APOM, ARCN1, ARG1, ARGLU1, ARHGAP1, ARHGAP18, ARHGAP4, ARHGDIA, ARIH1, ARL6IP5, ARMC8, ARPC1B, ARPC2, ARPC4, ARRDC1, ATG7, AZGP1, B4GALT1, BCAM, BCLAF1, BID, BLMH, BLOC1S3, BLVRB, C1QA, C1QB, C1QC, C1R, C1RL, C1S, C2, C3, C4B, C4BPA, C4BPB, C5, C6, C7, C8A, C8B, C9, CAPNS1, CASP14, CAT, CBR1, CBX3, CCAR1, CCDC22, CCDC93, CCL18, CCT8, CD14, CD163, CD163L1, CD302, CD38, CD3E, CD55, CD5L, CDC42BPB, CDH1, CDK11B, CDSN, CFB, CFD, CFH, CFHR2, CFI, CFP, CHERP, CHID1, CHIT1, CHMP4A, CHORDC1, CLDN1, CLDN3, CLDN6, CLEC11A, CLTC, CLU, CNDP2, CNN2, COL12A1, COL1A1, COL1A2, COL23A1, COL6A1, COL6A2, COL6A3, COLEC12, COMMD2, COPA, COPB1, COPE, COPG1, COPZ1, CORO1A, CORO1B, CP, CPA4, CPN2, CPSF6, CPVL, CRP, CRYL1, CRYZ, CRYZL1, CSRP1, CST3, CSTA, CTDP1, CTSB, CTSC, CTSZ, DAGLB, DARS1, DCAF8, DCD, DCPS, DDX1, DDX46, DDX60, DERA, DHX9, DLAT, DNAJC13, DOCK2, DOCK5, DPYSL2, DSC1, DSG1, DSP, DUSP23, DYNC1LI1, ECM1, EEF1B2, EFEMP1, EIF2B3, EIF2S3, EIF3B, EIF3D, EIF3E, EIF3G, EIF3H, EIF3K, EIF4A1, EIF4G2, EIF5, EIF5B, EIPR1, ELMO1, ELOC, ENPP2, EPCAM, EPHB2, EPHX1, EPS8L1, EPS8L2, EWSR1, EZR, F10, F13A1, F2, FABP5, FAM120A, FAM20C, FBLN1, FBN1, FCGBP, FCGR3A, FCGRT, FCHO2, FCN1, FCN2, FCN3, FGA, FGB, FGG, FGL2, FKBP5, FN1, FOLR1, FOLR2, FTH1, FTL, FUBP1, FUCA1, FXN, GAA, GANAB, GASK1B, GBE1, GBP1, GC, GCLC, GGCT, GGH, GIMAP4, GIMAP5, GLRX, GLUL, GM2A, GNPTG, GORASP2, GPRC5A, GPRC5B, GPRC5C, GPX3, GRN, GSDMA, GSPT1, GSR, GSTP1, GTPBP2, GYG1, H1-4, HCFC1, HDAC2, HDGF, HDGFL2, HECTD3, HELZ2, HINT3, HK1, HK3, HLA-DPA1, HLA-DPB1, HLA-DQB1, HLA-E, HMGB1, HMGB2, HNMT, HNRNPA1, HNRNPA2B1, HNRNPD, HNRNPDL, HNRNPK, HNRNPL, HNRNPM, HNRNPU, HNRNPUL1, HP, HP1BP3, HPR, HPX, HSP90AA1, HSP90AB1, HSP90B1, HSPA4, HUWE1, IDH1, IFITM1, ILF2, ILF3, IMPDH2, ISCU, ISG15, ISOC1, ITGA2, ITGA2B, ITIH1, ITIH2, ITIH3, ITIH4, JCHAIN, JUP, KARS1, KCTD12, KHDRBS1, KHSRP, KLKB1, KNG1, KPLCE, KPRP, LAMC1, LAP3, LCN1, LDHA, LDHB, LFNG, LGALS3BP, LGMN, LMAN2, LMNB1, LNPK, LORICRIN, LPA, LRG1, LRPAP1, LUC7L3, LUM, LYRM4, LYVE1, MAN1A1, MAP1S, MAPK14, MASP1, MASP2, MATR3, MBL2, ME2, MERTK, METRNL, MFAP2, MFSD1, MGAT2, MMP12, MMP7, MNDA, MPO, MRC1, MRE11, MSLN, MSR1, MTA2, MTHFD1, MUC1, MUC16, MUC4, MUC5B, MX1, MXRA5, MYO18A, NACA, NADK, NADSYN1, NAGK, NAPRT, NCCRP1, NECAP2, NHERF1, NHERF2, NID1, NME2, NMI, NMT1, NOP56, NOP58, NPC2, NPM1, NRDC, NT5E, NUDT21, NUDT5, OAS1, OGA, OLFML2B, ORM1, ORM2, P4HA1, PABPC1, PAK2, PALS1, PATJ, PDIA6, PDLIM5, PELP1, PGD, PGM3, PGP, PIGR, PIP, PITHD1, PKP1, PLEKHF2, PLG, PLSCR3, PLTP, PNN, PODXL, PON1, POSTN, PPA1, PPBP, PPIG, PPM1F, PPP1R7, PPP3CA, PPT1, PRDX5, PRG4, PRH1, PRMT1, PROM2, PROS1, PRP4K, PRPF40A, PSMA1, PSMA2, PSMA3, PSMA5, PSMA7, PSMB1, PSMB4, PSMB6, PSMB7, PSMB9, PSMC1, PSMC5, PSMD11, PSMD2, PSMD3, PSMD8, PSME1, PTBP1, PTBP3, PTGFRN, PTK7, PYGB, PZP, QARS1, QSOX1, RALA, RANBP10, RANBP9, RARRES1, RBBP4, RBM25, RBMX, RCC2, RECK, REEP5, RELA, RER1, RNASE1, RNASET2, RNF13, RNF31, RNH1, RNPS1, RPL10, RPL10A, RPL13, RPL13A, RPL14, RPL18A, RPL21, RPL24, RPL26, RPL27A, RPL28, RPL3, RPL32, RPL35A, RPL4, RPL6, RPL7, RPL9, RPLP2, RPS21, RPS6, RRBP1, RTN1, RTN3, RTN4, RUVBL1, S100A14, S100A7, SAA4, SCIN, SEC13, SEC23IP, SEC24A, SELENOP, SEMA4A, SEMA6B, SEPTIN11, SEPTIN7, SERINC1, SERPINA1, SERPINA3, SERPINB12, SERPINB8, SERPINC1, SERPIND1, SERPINF2, SERPING1, SF3B1, SF3B3, SHMT1, SIGLEC1, SLC26A11, SLC30A7, SLC34A2, SLC46A1, SLCO2B1, SLPI, SMAP2, SMC1A, SMC3, SMS, SNRNP70, SNRPD2, SNRPD3, SON, SORL1, SPP1, SPRR1B, SPRR2G, SRGN, SRRM1, SRRM2, SRSF1, SRSF11, SRSF2, SRSF5, SRSF6, SRSF7, SSC5D, SSRP1, STAB1, STAT1, STAT5A, STMN1, SUB1, SULT1A1, SUPT16H, SUSD2, SYPL1, TACSTD2, TBXAS1, TCOF1, TF, TGFBI, TGM1, TGM3, TGOLN2, THBS1, THRAP3, TIMP1, TM7SF3, TMED7, TMED9, TMEM59, TNC, TNFAIP6, TOR1B, TPP2, TRA2B, TRAPPC3, TRIM28, TTR, TUBB, TXN, TYMP, U2SURP, UBE2K, UBE2M, UBE2O, UBR4, UGGT1, UGP2, UPF1, USP7, USP9X, VARS1, VAV1, VIM, VPS16, VPS18, VPS26A, VPS26B, VPS29, VPS33A, VPS35L, VPS4B, VSIG4, VTCN1, VTN, VWF, WDR18, WDR26, WFDC12, XRCC5, XRCC6, ZC3H18, ZNF207, ZRANB2
Column: 10020_2025_1416_MOESM1_ESM.xlsx-S9-Unnamed_2

Genes (20): ATG3, ATG7, GORASP2, OPTN, PIK3C3, PIK3R4, RAB35, SEC22B, SNAP29, SQSTM1, STX3, STX7, UBE2D3, UNC13D, VAMP8, VPS11, VPS16, VPS18, VPS33A, YKT6
Column: 10020_2025_1416_MOESM2_ESM.pdf-4-BECN1

Genes (8): RAB35, SEC22B, SNAP29, SQSTM1, STX3, STX7, UBE2D3, YKT6
Column: 10020_2025_1416_MOESM2_ESM.pdf-5-PIK3R4

Paper: PMC12875045 (part 2 of 2)
